Gene lists read by software from the paper's tables and supplementary files (Rummagene). Names were converted to human gene symbols, whatever the organism studied; row order is not kept.

Genes (466): ABCC3, ABCD4, ABTB2, ACACB, ACADM, ACMSD, ACO1, ACO2, ACOT11, ACSL1, ACSM2B, ACSM5, ACSS3, ACYP2, ADAM28, ADAMTS9, ADD3, ADGRL2, AEBP2, AFG1L, AFMID, AIFM1, ALDH1L1, ALDH8A1, ALOX5, AMN, ANGPTL4, ANK2, ANKH, ANKRD26, ANKRD44, ANO10, ANXA2, ANXA6, APOE, APPBP2, APTX, ARFGEF1, ARFGEF2, ARHGAP24, ARID5B, ARNT2, ASAH1, ASAP1, ASXL2, ATE1, ATP10D, ATP5F1C, ATP6V1A, ATP6V1C1, ATP6V1H, BACE2, BAZ2B, BBX, BCL2L13, BDP1, BICD1, BLNK, BTRC, C1orf21, C2CD5, CA13, CA3, CACNA1D, CACNB2, CALD1, CAV1, CAV2, CBR4, CCDC102B, CCDC158, CCND3, CCSER2, CDH16, CDH4, CDH9, CDHR5, CDK12, CENPP, CEP126, CFAP70, CHD1, CHPT1, CHST11, CLDN10, CLEC16A, CLMB, CNKSR3, COL23A1, COL4A4, COL8A1, COQ4, CPEB3, CPPED1, CSNK2A1, CSPP1, CSRNP3, CSTPP1, CYB5B, DAB1, DCAF7, DCLK1, DCUN1D1, DDR2, DECR1, DENND2B, DENND5B, DEPTOR, DGLUCY, DHRS3, DHTKD1, DIAPH2, DLC1, DLG5, DNAAF11, DNAAF9, DNAI7, DNAJC11, DNAJC7, DNM1, DOCK4, DPP4, DPP8, DSE, DYNC2LI1, DYSF, EBNA1BP2, EDA, EDIL3, EDN1, EFNA5, EGLN3, EHHADH, EIF3B, EIF3E, ELL2, EMC2, ENSA, EPB41L1, EPB41L3, ESR1, ESYT2, ETF1, ETS1, EVL, EYA3, F8, FAM91A1, FAXDC2, FBXO21, FBXO9, FGF13, FGFR1, FGFR2, FGGY, FMN1, FNBP1, FOSB, FREM2, FSTL3, FTCD, FUT8, FZD6, GAB1, GABPB2, GALM, GALNT11, GAPVD1, GAS2, GCC2, GCLM, GGA2, GLDC, GLYAT, GLYATL1, GOLGA4, GOLGB1, GPBP1L1, GPHN, GPX3, GPX4, HGD, HIP1, HIPK2, HPN, HSD17B12, HSD17B14, HSDL2, IER3, IFT122, IFT43, IGF2R, INPP5B, INTU, INVS, IQCB1, IQCH, IQSEC3, IRAG2, ITM2B, JAZF1, JPH2, KALRN, KDM7A, KHDC4, KHK, KIAA0319L, KIAA1217, KIAA1958, KIF16B, KLF6, KLHL29, KMT2C, KRABD3, KYNU, LAMA3, LDAH, LDHB, LDLRAD4, LEKR1, LETMD1, LGMN, LIN7A, LIPC, LPAR1, LRCH1, LRP2, LRRC28, LUZP1, MAGI1, MAGI3, MAP3K13, MAP7, MAPK10, MAPKAP1, MBP, MCCC1, MCTP1, METTL9, MFSD11, MGAT4A, MGMT, MGST2, MIOX, MLLT10, MNAT1, MPDZ, MREG, MRRF, MSH4, MSI2, MST1, MT2A, MTA3, MTDH, MTF2, MXRA7, MYC, MYH10, MYL6, MYO10, MYO5A, MYO5B, NAMPT, NAPEPLD, NBR1, NCALD, NCOA7, NDUFS1, NECTIN3, NEDD9, NFYC, NINL, NMRK1, NNMT, NPC1, NPIPB2, NR3C2, NSRP1, NSUN7, NT5C2, NTRK2, OBSCN, OR9Q1, ORC2, ORC4, OSBPL11, OTOGL, PACSIN2, PALS1, PANK1, PAQR5, PARP9, PBX1, PCMTD1, PCSK6, PDE3B, PDE4DIP, PDE7B, PDLIM1, PDSS2, PDXK, PDZK1IP1, PEBP1, PECR, PEX14, PGF, PHC3, PIAS2, PIK3AP1, PLA2R1, PLD1, PNN, PPARG, PPARGC1A, PPFIA4, PPM1K, PPP1R21, PPP2R2D, PPP4R3B, PREPL, PRLR, PRP4K, PRPF40B, PTAR1, PTGFR, PTGR1, PTPN12, PTPN20, PTPRD, QTMAN, R3HDM2, RAB17, RABGAP1, RALGAPA2, RANBP10, RAP1GAP2, RBFOX1, RBL2, RGL3, RHBDD1, RIC3, RIPOR3, RMDN1, RNF121, RNF180, RNPC3, ROR1, RP1, RPS6KA2, RSF1, RUFY3, SALL1, SCAMP2, SCD5, SCP2, SERPINF2, SETBP1, SETD2, SFXN5, SGIP1, SGK2, SGPP1, SLC11A2, SLC12A6, SLC13A3, SLC16A10, SLC16A7, SLC22A2, SLC25A12, SLC2A2, SLC35F3, SLC36A1, SLC38A6, SLC39A14, SLC44A1, SLC47A1, SLC4A4, SLC60A2, SLC6A12, SLC6A13, SLC8A1, SLCO3A1, SLMAP, SLX4IP, SMARCA2, SMIM14, SNTB2, SNX27, SORCS1, SORCS3, SORT1, SOX5, SOX6, SPOCK1, SPTBN1, ST3GAL6, STAU2, STK33, STX18, STX3, SUSD1, SYNRG, TAF15, TANC1, TATDN1, TBC1D12, TCAIM, TENM3, TENT4A, TFDP2, TM7SF3, TMBIM6, TMCC1, TMEM116, TMEM245, TMEM59, TNFAIP8, TOM1L1, TP53BP1, TPCN1, TRIM44, TRIM55, TRIQK, TRPS1, TSHZ1, TTC14, TTC21B, TTC23, TTC39B, UBE4B, UBXN4, UNC5D, UNC79, USP40, UVSSA, VEGFA, VEPH1, VPS45, VPS53, VWA8, WBP1L, WDR72, WWP2, XKR9, XRN1, YEATS2, ZBTB44, ZC3H6, ZDHHC14, ZDHHC2, ZER1, ZFAND6, ZFAT, ZNF148, ZNF189, ZNF207, ZNF429, ZNF486, ZNF618, ZNF627, ZNF804B, ZNF91, ZNRF3, ZRANB3, ZXDC
Column: 41467_2023_37211_MOESM7_ESM.xlsx-3_PBRM1_DEGs-genesymbol_deg
Caption: of BAP1-mutants versus tumor cells from tumors without PBRM1 or BAP1 mutations. We identified 4**5**  Supplementary Data 5

Genes (463): ABCC3, ABCD4, ABTB2, ACACB, ACADM, ACMSD, ACO1, ACO2, ACOT11, ACSL1, ACSM2B, ACSM5, ACSS3, ACYP2, ADAM28, ADAMTS9, ADD3, ADGRL2, AEBP2, AFG1L, AFMID, AIFM1, ALDH1L1, ALDH8A1, ALOX5, AMN, ANGPTL4, ANK2, ANKH, ANKRD26, ANKRD44, ANO10, ANXA2, ANXA6, APOE, APPBP2, APTX, ARFGEF1, ARFGEF2, ARHGAP24, ARID5B, ARNT2, ASAH1, ASAP1, ASXL2, ATE1, ATP10D, ATP5F1C, ATP6V1A, ATP6V1C1, ATP6V1H, BACE2, BAZ2B, BBX, BCL2L13, BDP1, BICD1, BLNK, BTRC, C1orf21, C2CD5, CA13, CA3, CACNA1D, CACNB2, CALD1, CAV1, CAV2, CBR4, CCDC102B, CCDC158, CCND3, CCSER2, CDH16, CDH4, CDH9, CDHR5, CDK12, CENPP, CEP126, CFAP70, CHD1, CHPT1, CHST11, CLDN10, CLEC16A, CLMB, CNKSR3, COL23A1, COL4A4, COL8A1, COQ4, CPEB3, CPPED1, CSNK2A1, CSPP1, CSRNP3, CSTPP1, CYB5B, DAB1, DCAF7, DCLK1, DCUN1D1, DDR2, DECR1, DENND5B, DEPTOR, DGLUCY, DHRS3, DHTKD1, DIAPH2, DLC1, DLG5, DNAAF11, DNAAF9, DNAJC11, DNAJC7, DNM1, DOCK4, DPP4, DPP8, DSE, DYNC2LI1, DYSF, EBNA1BP2, EDA, EDIL3, EDN1, EFNA5, EGLN3, EHHADH, EIF3B, EIF3E, ELL2, EMC2, ENSA, EPB41L1, EPB41L3, ESR1, ESYT2, ETF1, ETS1, EVL, EYA3, F8, FAM91A1, FAXDC2, FBXO21, FBXO9, FGF13, FGFR1, FGFR2, FGGY, FMN1, FNBP1, FOSB, FREM2, FSTL3, FTCD, FUT8, FZD6, GAB1, GABPB2, GALM, GALNT11, GAPVD1, GAS2, GCC2, GCLM, GGA2, GLDC, GLYAT, GLYATL1, GOLGA4, GOLGB1, GPBP1L1, GPHN, GPX3, GPX4, HGD, HIP1, HIPK2, HPN, HSD17B12, HSD17B14, HSDL2, IER3, IFT122, IFT43, IGF2R, INPP5B, INTU, INVS, IQCB1, IQCH, IQSEC3, ITM2B, JAZF1, JPH2, KALRN, KDM7A, KHDC4, KHK, KIAA0319L, KIAA1217, KIAA1958, KIF16B, KLF6, KLHL29, KMT2C, KRABD3, KYNU, LAMA3, LDAH, LDHB, LDLRAD4, LEKR1, LETMD1, LGMN, LIN7A, LIPC, LPAR1, LRCH1, LRP2, LRRC28, LUZP1, MAGI1, MAGI3, MAP3K13, MAP7, MAPK10, MAPKAP1, MBP, MCCC1, MCTP1, METTL9, MFSD11, MGAT4A, MGMT, MGST2, MIOX, MLLT10, MNAT1, MPDZ, MREG, MRRF, MSH4, MSI2, MST1, MT2A, MTA3, MTDH, MTF2, MXRA7, MYC, MYH10, MYL6, MYO10, MYO5A, MYO5B, NAMPT, NAPEPLD, NBR1, NCALD, NCOA7, NDUFS1, NECTIN3, NEDD9, NFYC, NINL, NMRK1, NNMT, NPC1, NPIPB2, NR3C2, NSRP1, NSUN7, NT5C2, NTRK2, OBSCN, OR9Q1, ORC2, ORC4, OSBPL11, OTOGL, PACSIN2, PALS1, PANK1, PAQR5, PARP9, PBX1, PCMTD1, PCSK6, PDE3B, PDE4DIP, PDE7B, PDLIM1, PDSS2, PDXK, PDZK1IP1, PEBP1, PECR, PEX14, PGF, PHC3, PIAS2, PIK3AP1, PLA2R1, PLD1, PNN, PPARG, PPARGC1A, PPFIA4, PPM1K, PPP1R21, PPP2R2D, PPP4R3B, PREPL, PRLR, PRP4K, PRPF40B, PTAR1, PTGFR, PTGR1, PTPN12, PTPN20, PTPRD, QTMAN, R3HDM2, RAB17, RABGAP1, RALGAPA2, RANBP10, RAP1GAP2, RBFOX1, RBL2, RGL3, RHBDD1, RIC3, RIPOR3, RMDN1, RNF121, RNF180, RNPC3, ROR1, RP1, RPS6KA2, RSF1, RUFY3, SALL1, SCAMP2, SCD5, SCP2, SERPINF2, SETBP1, SETD2, SFXN5, SGIP1, SGK2, SGPP1, SLC11A2, SLC12A6, SLC13A3, SLC16A10, SLC16A7, SLC22A2, SLC25A12, SLC2A2, SLC35F3, SLC36A1, SLC38A6, SLC39A14, SLC44A1, SLC47A1, SLC4A4, SLC60A2, SLC6A12, SLC6A13, SLC8A1, SLCO3A1, SLMAP, SLX4IP, SMARCA2, SMIM14, SNTB2, SNX27, SORCS1, SORCS3, SORT1, SOX5, SOX6, SPOCK1, SPTBN1, ST3GAL6, STAU2, STK33, STX18, STX3, SUSD1, SYNRG, TAF15, TANC1, TATDN1, TBC1D12, TCAIM, TENM3, TENT4A, TFDP2, TM7SF3, TMBIM6, TMCC1, TMEM116, TMEM245, TMEM59, TNFAIP8, TOM1L1, TP53BP1, TPCN1, TRIM44, TRIM55, TRIQK, TRPS1, TSHZ1, TTC14, TTC21B, TTC23, TTC39B, UBE4B, UBXN4, UNC5D, UNC79, USP40, UVSSA, VEGFA, VEPH1, VPS45, VPS53, VWA8, WBP1L, WDR72, WWP2, XKR9, XRN1, YEATS2, ZBTB44, ZC3H6, ZDHHC14, ZDHHC2, ZER1, ZFAND6, ZFAT, ZNF148, ZNF189, ZNF207, ZNF429, ZNF486, ZNF618, ZNF627, ZNF804B, ZNF91, ZNRF3, ZRANB3, ZXDC
Column: 41467_2023_37211_MOESM7_ESM.xlsx-3_PBRM1_DEGs-ensembl_gene_id; 41467_2023_37211_MOESM7_ESM.xlsx-3_PBRM1_DEGs-hgnc_symbol
Caption: of BAP1-mutants versus tumor cells from tumors without PBRM1 or BAP1 mutations. We identified 4**5**  Supplementary Data 5

Genes (639): A4GALT, ABCB6, ABCC1, ABHD11, ABHD8, ABLIM3, ABTB2, ACACB, ACHE, ACTL10, ACTR3C, ADAMTS10, ADAP1, ADM, AFAP1, AGBL3, AGFG2, AGRN, AHNAK, AHR, AKAP6, AKNA, AKR1A1, ALDH18A1, ALDH3A1, ALDH4A1, ALK, ALPK2, ANGPTL4, ANKRD10, ANKRD29, ANKRD33B, ANXA6, AOC1, AP3D1, APBB2, APOM, ARFGEF1, ARHGAP27, ARHGAP33, ARHGAP35, ARHGEF37, ARID1B, ARPC1B, ARRDC2, ASF1B, ASPSCR1, ATF3, ATG10, ATG16L2, ATP1B1, ATP6V1H, ATXN7L1, BAALC, BABAM1, BAIAP2, BAIAP2L1, BAZ1B, BAZ2B, BCKDK, BCL7B, BHMT, BICDL1, BLTP2, BRD9, BTBD19, BTBD2, C17orf107, C19orf73, C1S, C3, C7orf57, C8orf76, CA12, CA13, CABLES1, CAPN2, CARD14, CARS2, CASKIN2, CAV1, CAV2, CAVIN2, CCDC124, CCDC14, CCDC146, CCDC71L, CCDC85A, CCDC9, CCL2, CCNJL, CD151, CD70, CD81, CDC42EP1, CDC42EP4, CDH11, CEBPB, CEBPD, CELF6, CFB, CHFR, CHI3L1, CIART, CIC, CIRBP, CIT, CLCF1, CLDN3, CLDN4, CLIP2, CLK4, CLMN, CLPTM1L, CMBL, CNIH2, CNN3, COL23A1, COL27A1, COL4A1, COL4A2, COL8A1, COLEC11, COMTD1, CORO1C, COX6A1, COXFA4L2, CPAMD8, CPQ, CPSF4, CPT2, CRACR2B, CRB3, CREB3L3, CREB5, CSNK1D, CTSH, CTTNBP2, CUEDC1, CUX1, CXCL14, CXXC4, CXXC5, CYB5R3, CYP2U1, CYREN, DAB2IP, DACT3, DAZAP1, DCLK1, DDC, DDR1, DDX41, DEAF1, DENND1C, DERL1, DHPS, DKKL1, DLG5, DNAAF5, DNAH9, DNAJC5B, DNALI1, DOCK4, DPT, DPY19L4, DUSP1, DUSP19, DUSP8, ECHDC2, EDN1, EFNA1, EFNA5, EGFR, EGLN2, EHD2, EIF3E, EIF4H, EIPR1, EMD, EML2, EPB41L4A, EPS8L1, EPS8L2, ERF, ERGIC1, ERLN, ERRFI1, ESYT2, EVC, FA2H, FABP6, FADS2, FADS3, FAM13A, FAM151B, FAM193B, FAM20B, FAM53A, FARP1, FBXL12, FBXO16, FBXO17, FCHO1, FGF22, FGFR4, FIGNL2, FKBP5, FKBP7, FLNA, FOXP2, FSTL3, GABRB3, GALM, GALNT10, GAMT, GATM, GFPT2, GIPC1, GJC2, GLIS1, GLS, GNA11, GNB2, GNG7, GPER1, GPR146, GPR37L1, GPT2, GRB10, GRK6, GRPEL2, GSAP, GSK3A, GSN, GSTM3, GTF2IRD1, HCK, HCN3, HIF3A, HK1, HPCAL4, HRAS, HRH3, HSD11B1L, HSD3B7, HSPA12A, HSPB1, HYKK, ICAM3, IFFO2, IFITM3, IFRD1, IGFBP3, IKBKG, IL6ST, INPP4A, IQUB, IRF5, IRF7, ITGB4, ITGB8, ITPRID2, JAK3, KANK3, KAT5, KAT6B, KBTBD2, KCNE3, KCNIP2, KCNIP3, KCNN1, KDM6B, KDM7A, KIF12, KLF10, KRABD3, KRT7, KRT80, KRT86, LAGE3, LAMA3, LAMB1, LAMC1, LCN15, LIMCH1, LLGL2, LMNA, LRCH4, LRP1, LRRC28, LRRCC1, LTBP3, LTBP4, LTV1, MAFK, MAGI3, MAP1LC3B2, MAPK9, MAST3, MCCC2, MDH2, MEGF6, MEGF8, MEI4, MET, MGAM, MICALL2, MIDN, MLXIPL, MOGAT1, MOSPD3, MRPL15, MSH3, MTCL3, MTMR11, MTURN, MUC1, MUC12, MUC3A, MXD3, MYC, MYO15B, MYO1B, MYO1C, MYO1G, N4BP3, NAA40, NCALD, NCOR1, NCOR2, NDFIP2, NDUFA11, NEMP1, NEURL1B, NFE2L1, NFE2L3, NFIA, NFIC, NFIX, NHEJ1, NHP2, NHSL3, NIPBL, NLRP12, NMT1, NPTX2, NR3C1, NRCAM, NREP, NRN1L, NSD1, NUMBL, NUP35, NUP62, NWD1, NYAP1, OBSCN, ORAI3, OSBPL6, OSR2, OTUD7B, P4HA2, PACSIN2, PAFAH1B3, PAQR5, PARP12, PAX8, PBX1, PCOLCE, PCSK6, PDAP1, PDE11A, PDE7A, PDGFA, PDGFC, PDLIM1, PDLIM4, PDLIM7, PFN4, PGA5, PGM1, PHLDA1, PHPT1, PHYKPL, PIDD1, PIGS, PIK3R1, PIMREG, PIN1, PIP4P2, PITPNM1, PLAAT2, PLAAT3, PLCL1, PLEKHF2, PLEKHG2, PLEKHG6, PLK2, PLOD3, PLPP1, PNPLA2, POLR3G, POP7, POR, PPCDC, PPDPFL, PPFIA3, PPFIA4, PPP1R12C, PPP1R35, PRKACA, PRKAG2, PROM2, PRSS53, PRSS8, PSD4, PSORS1C1, PSORS1C2, PTCD1, PTMS, PTPN1, PTPN6, PURB, PUS7, PWWP3A, PYCR1, QRFPR, RAB35, RAD21L1, RARA, RASSF7, RBM45, RBMS1, RBP5, RDH13, RECQL5, RELA, RETREG1, RGMB, RGS14, RHOC, RMND5B, RNF207, ROR1, RP1, RPH3AL, RPLP0, RRAS, RSPH14, RTEL1, RUSC1, S100A2, SAE1, SARS2, SBF2, SBNO2, SCAF11, SCNN1A, SDC2, SDK1, SEC61G, SEMA6A, SEPTIN9, SERPINE1, SERPINF2, SF3B5, SGCE, SH2D3A, SH3PXD2B, SHC1, SHFL, SHH, SHMT2, SIGIRR, SIPA1L3, SIX5, SKIDA1, SLC10A3, SLC13A2, SLC16A12, SLC16A3, SLC19A3, SLC1A5, SLC22A4, SLC22A5, SLC23A1, SLC25A23, SLC25A45, SLC25A48, SLC29A4, SLC2A4RG, SLC2A9, SLC30A1, SLC37A3, SLC44A4, SLC4A2, SLC50A1, SLC5A2, SLC5A9, SLC6A3, SLC7A1, SLC8A2, SLCO4A1, SMO, SMYD4, SNAP25, SNX16, SNX33, SOX1, SPAG4, SPIDR, SPRING1, SPRY2, SQOR, SRRM3, SRRT, SRSF9, SRXN1, SSBP2, ST6GALNAC2, STARD13, STAT4, STC2, STK11, STK32B, STMN3, STOX2, STX11, STX1B, STYXL1, SUN1, SVOP, SYNPO, TAPBP, TBCD, TCF15, TCF20, TCFL5, TEAD2, TECR, TES, TESMIN, TGFBR3, TGM2, TLCD3A, TLE5, TLE6, TMEM120A, TMEM130, TMEM139, TMEM184A, TMEM252, TMEM265, TMEM38A, TMEM80, TMUB1, TNFAIP8, TNFRSF11B, TNFRSF19, TNFRSF6B, TNFSF9, TNRC18, TNS3, TOLLIP, TOP1MT, TPM1, TPPP, TRABD2A, TRABD2B, TRAF2, TRAF4, TRAPPC12, TRIB3, TRIM23, TRIM47, TRIM55, TRIM56, TRIO, TRIP10, TRIP6, TRPA1, TRPM4, TRPS1, TSNARE1, TSPAN33, TSPAN4, TTBK1, TTC7A, TYK2, UBE2C, UBE2D2, UBQLN4, UBTD2, UBXN6, UFSP1, UGGT2, UGT8, UNC13A, UTRN, VARS2, VDAC2, VIRMA, VWA7, VWCE, VXN, WASL, WDR6, WDR81, WDR91, XKR4, YWHAG, ZBED8, ZCCHC3, ZCWPW1, ZDHHC11B, ZDHHC18, ZFAT, ZFP2, ZFYVE16, ZNF140, ZNF354A, ZNF354B, ZNF395, ZNF467, ZNF471, ZNF555, ZNF558, ZNF559-ZNF177, ZNF569, ZNF574, ZNF608, ZNF775, ZNF808, ZNF862, ZNF878, ZNF891, ZP3, ZYX
Column: 41467_2023_37211_MOESM7_ESM.xlsx-4_PBRM1_DAPs-Gene
Caption: of BAP1-mutants versus tumor cells from tumors without PBRM1 or BAP1 mutations. We identified 4**5**  Supplementary Data 5

Genes (462): A4GALT, ABCB6, ABCC1, ABHD11, ABLIM3, ABTB2, ACACB, ACHE, ADM, AGFG2, AHNAK, AKNA, ALDH18A1, ALDH4A1, ALPK2, ANKRD29, ANKRD33B, APBB2, APOM, ARHGAP27, ARHGAP35, ARHGEF37, ARID1B, ARPC1B, ARRDC2, ASF1B, ATF3, ATP1B1, ATXN7L1, BAALC, BAIAP2, BAIAP2L1, BCKDK, BCL7B, BHMT, BICDL1, BLTP2, BRD9, BTBD2, C1S, C3, CA12, CABLES1, CAPN2, CARD14, CARS2, CASKIN2, CAV1, CAV2, CAVIN2, CCDC124, CCDC85A, CCDC9, CCL2, CCNJL, CD151, CD70, CDC42EP4, CDH11, CEBPD, CFB, CHFR, CHI3L1, CIART, CIC, CIT, CLCF1, CLDN3, CLDN4, CLIP2, CLK4, CLMN, CLPTM1L, CMBL, CNN3, COL23A1, COL27A1, COL4A1, COL4A2, COLEC11, COMTD1, CORO1C, COX6A1, COXFA4L2, CPAMD8, CPQ, CPSF4, CPT2, CRACR2B, CRB3, CREB3L3, CREB5, CSNK1D, CTSH, CTTNBP2, CUEDC1, CUX1, CXCL14, CXXC5, CYB5R3, CYREN, DAB2IP, DACT3, DAZAP1, DCLK1, DDC, DDR1, DDX41, DEAF1, DENND1C, DKKL1, DLG5, DNAAF5, DNAH9, DNAJC5B, DOCK4, DPT, DUSP1, DUSP8, ECHDC2, EDN1, EFNA1, EFNA5, EGFR, EHD2, EIF4H, EIPR1, EMD, EPB41L4A, EPS8L2, ERGIC1, ERLN, ERRFI1, EVC, FA2H, FABP6, FADS2, FADS3, FAM13A, FAM151B, FAM193B, FARP1, FBXO16, FCHO1, FGFR4, FIGNL2, FKBP5, FLNA, FOXP2, GAMT, GATM, GFPT2, GIPC1, GJC2, GLIS1, GLS, GNA11, GNB2, GPER1, GPR146, GPR37L1, GPT2, GRB10, GRK6, GRPEL2, GSK3A, GSN, GTF2IRD1, HCK, HCN3, HIF3A, HRAS, HRH3, HSD3B7, HSPB1, HYKK, IFITM3, IFRD1, IKBKG, IL6ST, IQUB, IRF5, IRF7, ITGB4, ITPRID2, JAK3, KAT5, KAT6B, KCNIP3, KCNN1, KDM7A, KIF12, KLF10, KRABD3, KRT7, KRT80, KRT86, LAGE3, LAMA3, LAMB1, LCN15, LIMCH1, LLGL2, LMNA, LRCH4, LRP1, LRRC28, LTBP3, LTV1, MAFK, MAP1LC3B2, MAPK9, MAST3, MDH2, MEGF8, MET, MICALL2, MIDN, MLXIPL, MOSPD3, MSH3, MTCL3, MTMR11, MUC1, MUC12, MUC3A, MXD3, MYC, MYO15B, MYO1B, MYO1C, MYO1G, N4BP3, NAA40, NCOR2, NDFIP2, NEMP1, NEURL1B, NFIC, NFIX, NHEJ1, NHP2, NLRP12, NMT1, NPTX2, NR3C1, NRCAM, NREP, NWD1, NYAP1, OBSCN, ORAI3, OTUD7B, P4HA2, PACSIN2, PAFAH1B3, PAQR5, PARP12, PAX8, PBX1, PCOLCE, PCSK6, PDAP1, PDE7A, PDGFC, PDLIM1, PDLIM4, PDLIM7, PGA5, PGM1, PHLDA1, PHPT1, PHYKPL, PIDD1, PIGS, PIK3R1, PITPNM1, PLAAT2, PLAAT3, PLEKHF2, PLEKHG6, PLOD3, PNPLA2, POP7, POR, PPCDC, PPFIA3, PPFIA4, PPP1R35, PRKACA, PRKAG2, PROM2, PRSS53, PRSS8, PSD4, PSORS1C1, PSORS1C2, PTCD1, PTMS, PTPN6, PURB, PUS7, PWWP3A, RAB35, RAD21L1, RASSF7, RBP5, RECQL5, RELA, RETREG1, RGS14, RMND5B, ROR1, RP1, RPH3AL, RPLP0, RRAS, RSPH14, RTEL1, RUSC1, SAE1, SBF2, SBNO2, SCNN1A, SDC2, SDK1, SEC61G, SEMA6A, SERPINE1, SERPINF2, SF3B5, SH2D3A, SH3PXD2B, SHC1, SHH, SHMT2, SIGIRR, SIX5, SKIDA1, SLC10A3, SLC13A2, SLC16A12, SLC16A3, SLC19A3, SLC22A4, SLC22A5, SLC23A1, SLC25A23, SLC25A45, SLC25A48, SLC29A4, SLC2A4RG, SLC2A9, SLC44A4, SLC50A1, SLC5A2, SLC5A9, SLC6A3, SLC8A2, SLCO4A1, SMO, SMYD4, SNX33, SPIDR, SPRING1, SPRY2, SQOR, SRRM3, SRRT, SRSF9, SRXN1, STARD13, STAT4, STK11, STK32B, STMN3, STOX2, STX11, STX1B, STYXL1, SUN1, SVOP, SYNPO, TCF15, TCF20, TEAD2, TECR, TES, TGFBR3, TGM2, TLCD3A, TLE5, TMEM120A, TMEM130, TMEM139, TMEM184A, TMEM252, TMEM265, TMEM38A, TMEM80, TNFAIP8, TNFRSF19, TNFRSF6B, TNFSF9, TNRC18, TNS3, TOLLIP, TOP1MT, TPM1, TPPP, TRABD2A, TRABD2B, TRAF2, TRAF4, TRAPPC12, TRIB3, TRIM47, TRIM55, TRIM56, TRIO, TRIP10, TRIP6, TRPA1, TRPM4, TSNARE1, TSPAN33, TSPAN4, TTBK1, TTC7A, UBE2D2, UBQLN4, UBTD2, UFSP1, UGT8, UNC13A, UTRN, VARS2, VDAC2, VWA7, VWCE, VXN, WASL, WDR81, WDR91, XKR4, YWHAG, ZBED8, ZCCHC3, ZCWPW1, ZDHHC11B, ZFAT, ZFP2, ZNF140, ZNF354A, ZNF354B, ZNF395, ZNF467, ZNF574, ZNF608, ZNF862, ZNF891, ZP3
Column: 41467_2023_37211_MOESM7_ESM.xlsx-4_PBRM1_DAPs-genesymbol_coaccess
Caption: of BAP1-mutants versus tumor cells from tumors without PBRM1 or BAP1 mutations. We identified 4**5**  Supplementary Data 5

Genes (1542): AAAS, ABAT, ABCA1, ABCA3, ABCB1, ABCC1, ABCE1, ABHD2, ABI3BP, ABL1, ABLIM1, ABR, ACACA, ACLY, ACSL3, ACTN2, ACTN4, ACTR3, ACVR1, ACVR1B, ADAM12, ADAM17, ADAM19, ADAM8, ADAM9, ADAR, ADCY2, ADCY6, ADCY9, ADD3, ADGRA2, ADGRL2, ADRM1, AFF1, AGO4, AHCY, AHNAK, AK2, AK3, AK4, AKAP1, AKAP10, AKAP12, AKAP13, AKT3, ALCAM, ALDH1A2, ALDH1A3, ALDOB, ALMS1, AMD1, AMFR, AMPD3, AMPH, ANGPTL4, ANKH, ANKZF1, ANLN, ANO1, ANPEP, ANXA2, ANXA4, ANXA5, AP2M1, AP3S1, APBB2, APOBEC3G, APOC1, AR, ARAP3, AREG, ARF1, ARFGEF1, ARHGAP10, ARHGAP27, ARHGAP29, ARHGAP4, ARHGAP5, ARHGDIA, ARHGEF11, ARHGEF12, ARHGEF2, ARHGEF3, ARID4A, ARID4B, ARID5B, ARPC3, ARRB1, ASB13, ASF1B, ASNS, ATAD2, ATF3, ATG10, ATG4B, ATOX1, ATP2A2, ATP2B1, ATP2B4, ATP2C1, ATP6V1D, ATRN, ATRX, ATXN1, AURKA, AURKB, AUTS2, AVL9, AXL, B2M, B4GALT1, B4GALT5, BANK1, BARD1, BASP1, BATF, BATF3, BCAN, BCAP31, BCAR1, BCAR3, BCAT1, BCKDHB, BCL11B, BCL2, BCL2L1, BCL2L11, BCL3, BCL6, BCR, BDNF, BHLHE40, BIN1, BIRC2, BIRC3, BIRC5, BLVRB, BMP1, BMPR1A, BMPR2, BNIP3L, BRCA1, BRCA2, BRMS1L, BST2, BTBD3, BTG1, BTG2, BTG3, BUB1, BUB1B, BUB3, C1QA, C1QC, C1R, C1S, C3, C3AR1, C5AR1, CA12, CAB39, CAD, CADM1, CALCR, CALCRL, CALD1, CALR, CALU, CAMK4, CANX, CAP2, CAPZB, CASP1, CASP3, CASP4, CASP6, CASP8, CASP8AP2, CAV1, CBL, CBLB, CBR4, CBX1, CBX3, CBX5, CCDC88A, CCL2, CCL20, CCL4, CCL5, CCND1, CCND2, CCND3, CCNE1, CCNF, CCNG1, CCNG2, CCNL1, CCNT1, CCP110, CCSER2, CCT2, CCT3, CCT4, CCT5, CCT6A, CD14, CD2, CD247, CD28, CD2AP, CD37, CD38, CD3E, CD3G, CD4, CD40, CD44, CD46, CD47, CD48, CD55, CD59, CD69, CD7, CD70, CD74, CD81, CD82, CD83, CD86, CD8A, CD96, CDA, CDADC1, CDC25B, CDC27, CDC42BPA, CDC42EP4, CDC42SE2, CDC45, CDC6, CDC7, CDCA3, CDCA8, CDCP1, CDH1, CDH11, CDH13, CDH2, CDH6, CDK1, CDK4, CDK5RAP2, CDK9, CDKN1A, CDKN1B, CDKN2A, CDON, CEBPB, CEBPD, CELF2, CELSR1, CENPE, CENPF, CENPM, CEP192, CEP250, CEP57, CEP72, CFH, CFL1, CFLAR, CHAF1A, CHEK1, CHEK2, CHMP1A, CHPT1, CHST3, CIITA, CISH, CIT, CITED2, CKAP5, CLASP1, CLIP1, CLIP2, CLTC, CLU, CMKLR1, CNOT9, CNTRL, CNTROB, COL11A1, COL12A1, COL16A1, COL1A1, COL4A1, COL4A2, COL5A1, COL5A2, COL5A3, COL6A1, COL6A2, COL6A3, COL7A1, COLGALT1, COPA, CORO1A, COX5A, CP, CPAP, CPE, CPM, CPQ, CR1, CRTAM, CSE1L, CSF1, CSF2RA, CSF3R, CSK, CSNK1D, CSRP2, CST7, CSTF3, CTCF, CTHRC1, CTNNB1, CTPS1, CTSB, CTSC, CTSH, CTSS, CTSZ, CTTN, CUL1, CUL4A, CUL5, CXCL2, CXCR4, CYB5B, CYC1, CYFIP1, DAB2, DAPP1, DBF4, DCBLD2, DCK, DDAH1, DDB2, DDIT4, DDX21, DDX39A, DEGS1, DEK, DENND5A, DEPDC1, DEPTOR, DGCR8, DGKG, DGKH, DHCR24, DHFR, DHRS3, DHX15, DIAPH3, DKC1, DLC1, DLG1, DLGAP5, DMD, DNMBP, DNMT1, DOCK10, DOCK2, DOCK4, DOCK9, DONSON, DPP4, DPYSL3, DRAM1, DSCC1, DST, DTNA, DTX1, DTX2, DTYMK, DUSP1, DUSP2, DUSP4, DUSP5, DUSP6, DUT, DYNC1H1, DYRK1A, E2F1, E2F2, E2F3, E2F4, E2F8, EBI3, ECT2, EDEM1, EDIL3, EDN1, EEF1B2, EEIG1, EFEMP1, EFEMP2, EFNA1, EFNA5, EGF, EGFR, EGLN3, EGR1, EHD1, EIF1, EIF2AK2, EIF2S1, EIF2S2, EIF3A, EIF3B, EIF3J, EIF4A1, EIF4E, EIF4G2, EIF4G3, ELF1, ELF3, ELF4, ELL, ELOVL5, ELOVL6, EMP3, ENDOD1, ENG, ENO1, ENO2, ENPP1, EOMES, EPB41, EPB41L2, EPB41L3, EPHB2, EPSTI1, ERAP2, ERBB2, ERCC3, ERCC8, ERO1A, ERRFI1, ESPL1, ETF1, ETS1, ETS2, ETV1, ETV5, EVI5, EWSR1, EXO1, EXOSC7, EXOSC8, EXT1, EZH2, F13A1, F2, F2R, F3, F5, F8, FADS1, FADS2, FAH, FAM120A, FANCC, FARP1, FASTKD4, FBL, FBLN1, FBN1, FBN2, FBP1, FBXO5, FBXW11, FCER1G, FCGR1A, FCGR2B, FCN1, FERMT2, FGD4, FGD6, FGF2, FGF9, FGL2, FGR, FHL2, FKBP2, FKBP5, FLNA, FLNB, FN1, FOS, FOSB, FOSL2, FOXN3, FOXO3, FPR1, FRK, FSCN1, FSTL1, FSTL3, FYB1, FYN, G0S2, G3BP1, G6PD, GAA, GAB2, GABARAPL1, GABBR1, GADD45A, GADD45B, GALM, GALNT1, GAPDH, GATA3, GBE1, GBP2, GBP4, GCLC, GCNT1, GCNT2, GEM, GFPT2, GFRA1, GGA2, GINS1, GINS2, GINS3, GINS4, GLA, GLIPR1, GLMN, GLO1, GLRX, GMPS, GNA14, GNAI2, GNB4, GNG2, GNGT1, GNL3, GOT1, GOT2, GPC4, GPD2, GPI, GPNMB, GPR183, GPR65, GPRC5B, GPX4, GRB2, GREB1, GRK2, GRK5, GSDME, GSK3B, GSN, GSPT1, GSR, GTF2H1, GTF2H3, GUCY1A1, GUK1, GYS1, GZMA, GZMK, HBEGF, HCLS1, HDAC2, HDAC6, HDAC9, HDDC2, HDLBP, HELLS, HELZ2, HES1, HIF1A, HIPK2, HK1, HK2, HKDC1, HLA-A, HLA-B, HLA-C, HLA-DMB, HLA-DOB, HLA-DQA1, HLA-DRA, HLA-DRB1, HLA-E, HLA-G, HMGB2, HMGN2, HMMR, HMOX1, HNF4A, HNRNPA1, HNRNPA2B1, HNRNPA3, HNRNPC, HNRNPD, HNRNPR, HNRNPU, HOOK3, HOXD11, HPN, HPRT1, HRH1, HS3ST1, HSP90AB1, HSP90B1, HSPA1A, HSPA4, HSPA8, HSPA9, HSPB8, HSPD1, HTRA1, HUWE1, HYCC2, ICA1, ICAM1, ICOS, ID1, ID2, IDH1, IDI1, IDO1, IDS, IER3, IFI44, IFI44L, IFIT2, IFITM3, IFNGR1, IFNGR2, IGF1R, IGF2R, IGFBP3, IGFBP4, IGFBP5, IKBKB, IKZF1, IKZF2, IL10RA, IL12RB1, IL15, IL15RA, IL16, IL17RB, IL18, IL18RAP, IL1R1, IL1R2, IL27RA, IL2RA, IL2RB, IL32, IL36R, IL4R, IL6, IL6ST, IL7R, ILF2, ILF3, IMMT, IMPDH2, INCENP, INHBA, INPP4B, INPP5F, IPO7, IRAK4, IRF5, IRF7, IRF8, IRS1, IRS2, ISG20, ITGA2, ITGA5, ITGA6, ITGAL, ITGAM, ITGAV, ITGB1, ITGB2, ITGB5, ITGB8, ITGBL1, ITIH5, ITK, ITPA, ITPK1, ITPR2, ITSN1, JAG1, JAK2, JUN, JUNB, JUP, KALRN, KAT2A, KAZN, KCNIP3, KCNK5, KCNMA1, KDM4B, KDM6B, KIF11, KIF15, KIF18B, KIF1B, KIF20B, KIF22, KIF23, KIF2A, KIF2C, KIF3B, KIF3C, KIF4A, KIF5B, KIF5C, KIFAP3, KLC1, KLF10, KLF2, KLF6, KLF7, KLF9, KLHL24, KLKB1, KLRD1, KMT5A, KNL1, KNTC1, KPNB1, KRT18, KRT19, KRT8, KYNU, L3MBTL4, LAD1, LAMA1, LAMA2, LAMA3, LAMC1, LAMC2, LAMP2, LAP3, LAPTM5, LARGE1, LAT2, LATS2, LBR, LCK, LCLAT1, LCP1, LCP2, LDHA, LDLR, LFNG, LGALS1, LGALS3, LGALS3BP, LGMN, LIF, LIG1, LIPA, LITAF, LMNB1, LOX, LOXL1, LOXL2, LPAR1, LPAR6, LRIG1, LRP1, LTB, LTBP1, LTBP2, LUC7L3, LY86, LY96, LYN, MAFB, MAGI2, MAML2, MAP1B, MAP2K3, MAP2K5, MAP2K6, MAP3K1, MAP3K11, MAP3K20, MAP3K7, MAP3K8, MAP4K1, MAP7, MAPK1, MAPK10, MAPK8, MAPK9, MAPKAP1, MAPRE1, MAPT, MARCKS, MARK4, MAST4, MATN2, MCL1, MCM2, MCM3, MCM4, MCM5, MCM6, MCM7, ME1, MED13L, MEIS2, MELK, MET, MGLL, MGMT, MID1, MINDY1, MIOS, MKI67, MKNK2, MLH1, MLPH, MMP14, MMP16, MMS22L, MNAT1, MOV10, MPPED2, MRE11, MREG, MRPL3, MSH2, MSR1, MT1E, MT2A, MTA1, MTF2, MTHFD2L, MTMR10, MVB12A, MVP, MX1, MX2, MXD3, MXI1, MYBBP1A, MYBL1, MYBL2, MYC, MYH10, MYH9, MYL9, MYLK, MYO1C, MYO1E, MYO9B, MYOF, NAA38, NADSYN1, NAGK, NAMPT, NAP1L1, NASP, NAV2, NCAPD2, NCBP2, NCF4, NCK2, NCOA3, NCOA7, NCOR2, NCR1, NCS1, NDC80, NDRG1, NDST1, NEDD4L, NEDD9, NEK2, NEK7, NET1, NF1, NFAT5, NFE2L2, NFIB, NFIL3, NFKB1, NFKB2, NFKBIA, NFKBIZ, NFX1, NFYC, NHERF1, NIN, NIPBL, NLRC5, NME3, NMT1, NNMT, NOCT, NOD1, NOLC1, NOP56, NOTCH1, NOTCH2, NOTCH3, NPM1, NR1H4, NR3C1, NR4A1, NR4A2, NR4A3, NRIP1, NRP1, NSD2, NT5C3A, NT5E, NTM, NUCLEOLIN, NUP107, NUP153, NUP205, NUP93, NUP98, NUSAP1, ODC1, OGFR, OLR1, OPN3, ORC5, ORC6, OSMR, P2RX7, P3H1, P4HA1, P4HA2, PA2G4, PABPC1, PABPC4, PAFAH1B1, PAICS, PALLD, PAM, PAN2, PANX1, PAPSS2, PARP12, PARP14, PARP9, PBK, PCGF5, PCK1, PCLO, PCM1, PCNA, PCNT, PCOLCE2, PCP4, PDE4B, PDGFB, PDK3, PDLIM4, PDLIM5, PDS5B, PDZK1, PECAM1, PELI1, PER1, PEX14, PFKFB3, PFKL, PFKP, PFN1, PGF, PGK1, PGM1, PGM2, PHF3, PHLDA1, PHLDA2, PHTF2, PIAS3, PIF1, PIK3CD, PIK3CG, PIK3R5, PIM1, PITPNB, PKD2, PKP1, PLA2G12A, PLA2G4A, PLA2G7, PLAC8, PLAGL1, PLAT, PLAU, PLAUR, PLCB1, PLCB4, PLCG1, PLEC, PLEK, PLEKHG2, PLIN2, PLK4, PLOD1, PLOD2, PLOD3, PLPP1, PLPP3, PLSCR1, PMEPA1, PML, PMP22, PMS2, PNN, PNP, PNPT1, PNRC1, POLA1, POLA2, POLD1, POLD2, POLD3, POLE, POLH, POLQ, POU2F1, PPA1, PPARD, PPARG, PPARGC1A, PPFIA4, PPIA, PPIB, PPIF, PPM1A, PPM1D, PPM1G, PPP1R3C, PPP2CB, PPP4R2, PRDM1, PRDM2, PRDM4, PRDX1, PRDX4, PREP, PREX1, PRF1, PRIM1, PRIM2, PRKAA2, PRKAG1, PRKAR2A, PRKCA, PRKCB, PRKCD, PRKCE, PRKCH, PRKDC, PRNP, PROCR, PRSS23, PSAT1, PSEN1, PSIP1, PSMA1, PSMB2, PSMB8, PSMB9, PSMC2, PSMC3IP, PSMC6, PSMD1, PSMD12, PSMD14, PSMD8, PSPH, PTAFR, PTBP2, PTCH1, PTEN, PTGER4, PTGES3, PTGFR, PTH1R, PTHLH, PTPN1, PTPN11, PTPN2, PTPN6, PTPRC, PTPRE, PTPRM, PURA, PUS1, PXN, QSOX1, RAB17, RAB1A, RAB31, RAB3GAP1, RABGAP1, RABGAP1L, RACGAP1, RACK1, RAD21, RAD51AP1, RAD51C, RAD52, RAD54L, RAF1, RALA, RANBP9, RAPGEF5, RARA, RASA1, RASA2, RASAL2, RASGRP1, RBBP7, RBBP8, RBCK1, RBL1, RBPJ, RBPMS, RBSN, RBX1, RCAN1, REEP1, REL, RELN, RETREG1, REV3L, RFC1, RFC2, RFC3, RFC4, RFC5, RGS1, RHOA, RHOB, RHOBTB3, RHOH, RHOT2, RICTOR, RIGI, RIPK2, RND3, RNF144B, RNF19B, RNF213, RNMT, RNPS1, ROCK1, RORA, RPA1, RPA2, RPL14, RPL18, RPL34, RPL6, RPLP0, RPS19, RPS2, RPS3, RPS3A, RPS5, RPS6, RPS6KA1, RPS6KA2, RPS6KA3, RPS6KA5, RPS9, RRAGD, RRM1, RRM2B, RRP12, RSAD2, RTP4, RUNX1, RUVBL2, RXRA, S100A13, S100A4, SAC3D1, SAMD9L, SAMHD1, SAP30, SASS6, SAT1, SCAF8, SCARB1, SCARF1, SCD, SCN8A, SCN9A, SDC2, SDC3, SDC4, SDCBP, SDCCAG8, SEC11A, SEC14L2, SEC61A1, SELENBP1, SELENOS, SEMA3B, SEMA4D, SERBP1, SERP1, SERPINA1, SERPINB6, SERPINE1, SERPINE2, SERPING1, SERPINH1, SF3A3, SF3B3, SFMBT1, SFN, SFPQ, SGCD, SGK1, SGMS2, SH2B3, SH3BGRL2, SH3BP5, SHMT1, SHMT2, SHROOM1, SHROOM2, SIAH2, SIK1, SIPA1L1, SKAP2, SKIL, SLA, SLAMF1, SLBP, SLC11A2, SLC12A2, SLC16A1, SLC19A2, SLC1A1, SLC1A5, SLC20A1, SLC22A5, SLC24A3, SLC25A1, SLC25A28, SLC25A3, SLC27A2, SLC2A1, SLC2A3, SLC2A5, SLC37A1, SLC37A4, SLC38A1, SLC4A4, SLC67A1, SLC6A6, SLC6A8, SLC7A1, SLC7A11, SLC7A2, SLC7A5, SLIT2, SLIT3, SMAD2, SMAD3, SMAD7, SMARCC1, SMC1A, SMC2, SMC3, SMC4, SMC6, SMURF1, SMURF2, SNAP25, SNAPC4, SNRPA, SNRPA1, SNTB1, SNX14, SNX24, SNX9, SOCS2, SOD2, SORBS2, SORD, SOS1, SP110, SPARC, SPC24, SPC25, SPHK1, SPI1, SPOCK1, SPOCK2, SPON1, SPOP, SPP1, SPPL2A, SPSB1, SPTAN1, SPTBN1, SQLE, SQSTM1, SRC, SRD5A1, SRGN, SRPK1, SRSF10, SRSF2, SRSF3, SRSF6, SS18, SSB, SSH2, ST3GAL4, ST3GAL5, ST3GAL6, ST6GAL1, ST8SIA4, STAB1, STAG1, STAT1, STAT2, STAT3, STAT4, STAU1, STC1, STC2, STIL, STIP1, STMN1, STRN, STX3, STX4, SUN2, SUPT5H, SVIL, SWAP70, SYBU, SYNCRIP, SYNE1, SYNJ2, SYNPO, SYTL2, TACC3, TAF1C, TANK, TAP1, TAPBP, TBCD, TCEA1, TCF19, TCF7L2, TCP1, TENT4A, TENT5A, TFDP1, TFPI, TFPI2, TFRC, TGFB1, TGFB2, TGFBI, TGFBR1, TGFBR2, TGFBR3, TGM2, THBS1, THBS2, THSD4, THY1, TIAM1, TIMELESS, TIMP1, TIMP2, TIMP3, TIPARP, TIPIN, TJP1, TK1, TK2, TLE3, TLK1, TLR1, TLR2, TMEM140, TMEM164, TMEM176B, TMEM45A, TMPO, TMT1B, TNC, TNFAIP2, TNFAIP3, TNFAIP6, TNFAIP8, TNFRSF11B, TNFRSF12A, TNFRSF1B, TNFRSF21, TNFRSF9, TNFSF10, TNIP1, TNIP2, TNNT2, TOGARAM1, TOP1, TOP2A, TOR1AIP2, TPD52, TPD52L1, TPI1, TPM1, TPM2, TPM4, TPST2, TPX2, TRA2B, TRAF1, TRAF2, TRAT1, TRIB3, TRIM14, TRIM26, TRIM28, TRIM33, TRIO, TRIP10, TRIP13, TROAP, TSC1, TSC2, TSC22D1, TSG101, TSKU, TSPAN1, TTC39A, TTC39B, TTK, TUBB, TUBGCP2, TUBGCP3, TUBGCP5, TUBGCP6, TWSG1, TXNIP, TXNL4A, TXNRD1, TYMS, UBA2, UBA7, UBE2C, UBE2E1, UBE2S, UBE2T, UCHL5, UCK2, UGCG, UGP2, UNG, UPF3B, UPP1, USH1C, USO1, USP1, USP11, USP12, USP14, USP15, VAMP5, VAMP8, VAV2, VAV3, VCAM1, VCAN, VCL, VCPIP1, VDAC1, VEGFA, VEGFC, VHL, VIM, VPS28, VPS37B, WAS, WASF2, WDR37, WDR90, WEE1, WIPF1, WLS, WNT5A, WRN, WWC1, WWTR1, XAF1, XIAP, XPC, XPNPEP1, XPO1, XPOT, YWHAE, YWHAQ, ZAP70, ZEB1, ZFP36, ZFPM2, ZMIZ1, ZNF292, ZNFX1, ZWINT
Column: 41467_2023_37211_MOESM6_ESM.xlsx-1_Genes_for_pathway_scores-GeneSymbol
Caption: intrapatient tumor-cell clusters. Furthermore, high EMT scores were associated with advanced tumor stages (Fig. **4**)  Supplementary Data 4

Paper: PMC10042888 (part 2 of 4)
